Gene lists read by software from the paper's tables and supplementary files (Rummagene). Names were converted to human gene symbols, whatever the organism studied; row order is not kept.

Genes (6): IL18, CCL2, TNF, IL6, MMP2, MMP9
Column: ACN3-5-273-s001.docx-0-Gene
Caption: Ct (internal control). The primers used in this study can be found in Table **S1**  Table S1. Primers used for measurement of each inflammatory mediator  Click here for additional data file

Paper: PMC5846392
